Source: Rummagene, which extracts columns of genes from supplementary tables. Genes are given as human symbols even where the study used another organism, and not in the table's order.

Genes (8): CD276, IGFBP2, MECOM, PTK2, RICTOR, S100A4, SERPINE1, SNAI1
Column: biomedicines-12-02066.nxml-Table_1-ID

Paper: PMC11428938
